Paper: PMC4105836
Source: Rummagene, which extracts columns of genes from supplementary tables. Genes are given as human symbols even where the study used another organism, and not in the table's order.

Column: 1755-8794-7-42-S4.xls-gene_co-expression_network-Gene_Kcore; 1755-8794-7-42-S4.xls-gene_co-expression_network-Unnamed_1
Caption: gene co-expression network are shown in Additional file 3: Spreadsheets S1 and Additional file **4**  Additional file 4: Spreadsheet S2The detailed gene-gene relationships from the gene co-expression network  Click here for file
Genes (296): ACTN2, ADAM23, ADORA2A, ADRA1A, AFDN, AGER, AGPAT1, AGT, ALOX15, AMIGO3, ANXA9, AOAH, AOC3, ARHGAP5, ATP2A2, ATP7A, AXIN2, AXL, B4GALT1, BIRC7, BMPER, CAMK1D, CARD9, CASS4, CAV1, CCL18, CCL19, CCL25, CCL4, CCL5, CCN2, CCR4, CD2, CD28, CD300A, CD3E, CD4, CD44, CD6, CD80, CD93, CDH10, CDH18, CDH3, CDH4, CDH5, CHST1, CHST4, CIDEA, CIITA, CLCA2, CLN3, CLSTN3, CNMD, CNTN2, CNTNAP1, CNTNAP3, CNTNAP5, COL14A1, COL16A1, COL20A1, COL22A1, COL6A3, COL7A1, COL8A1, COL8A2, CRNN, CSF2RB, CTNNA3, CTNND2, CX3CL1, CXCL1, CXCL12, CXCL6, CYFIP2, CYTH2, DAB2IP, DSG1, DSG2, DSG4, EDNRA, EGF, EGFLAM, EGFR, EMILIN1, EMILIN2, EPHA8, EPHB1, ESR1, F2R, F8, FAS, FAT1, FBLIM1, FER, FGD4, FGF18, FGF9, FGFR3, FLT1, FPR2, FREM1, FREM2, FZD4, GLMN, GPER1, GPR55, GRIN2A, GRIN2B, HACD3, HAPLN3, HAPLN4, HAS1, HDAC4, HEPACAM, HEXA, HIP1, HLA-DPA1, HLA-DPB1, HLA-DQB1, HLA-DQB2, HLA-DRA, HLA-DRB1, HLA-DRB3, HPS1, HPX, HSPB1, HTR2A, HTR2B, IFNB1, IGF1, IGHMBP2, IL10RB, IL12B, IL17B, IL17C, IL17F, IL26, IL5RA, IL6ST, IRS1, ISLR, ITGA2B, ITGA7, ITGB1, ITGB3, ITGB7, ITGBL1, ITSN1, JAM2, JAM3, JAML, JUP, KCNC3, KIF5A, KIR2DS2, KIRREL2, KIT, KLF4, KLRG1, L1CAM, LAMA4, LTB4R, MAG, MAP2K2, MAP3K2, MAP3K6, MAP3K9, MAP4K1, MFSD8, MMP25, MOG, MPZL3, MS4A2, MTDH, MTOR, MTSS1, MUC4, MUC5AC, MYOF, NCAM1, NCAM2, NCR1, NECTIN2, NECTIN4, NEGR1, NEO1, NFATC2IP, NFATC3, NFX1, NGF, NLRC5, NME2, NOTCH1, NPPB, NRP1, NRXN1, NRXN3, NTRK2, NTRK3, NUAK1, OAS2, OLFM4, PARVG, PCDH1, PCDH11X, PCDH11Y, PCDH8, PCDHA5, PCDHA7, PCDHAC1, PCDHB12, PCDHB2, PCDHB4, PCDHB8, PCDHGA2, PCDHGA7, PCDHGB1, PCDHGB3, PCDHGB7, PDGFA, PDPN, PECAM1, PGM5, PIAS1, PIK3CD, PIK3CG, PKHD1, PKP4, PLA2R1, POPDC1, PPARD, PRKD2, PSTPIP1, PTAFR, PTPRC, PTPRS, PTPRT, PVR, PXDN, REEP1, REL, RIPK2, RND3, ROBO1, ROBO2, RPS6KA6, RPSA, S100A7, S100A8, SCARB1, SCARF1, SCGB1A1, SCUBE1, SDC3, SDK2, SELE, SELPLG, SEMA4D, SERPINF2, SFTPD, SHC1, SIGLEC9, SIRPG, SOCS1, SOX9, SPACA4, SPAG9, SPART, SPOCK2, SSX2IP, STAB2, STK3, SYK, TAOK1, TAOK2, TEAD2, TGFB1, THBS1, THBS3, THEMIS2, THY1, TLR5, TNFRSF1B, TNFSF11, TP73, TPST1, TRAF3, TRIL, TROAP, TSPYL5, UBA1, ULBP1, VEGFC, VEZT, ZAN

Column: 1755-8794-7-42-S3.xls-gene-interaction_network-Gene-interaction
Caption: enriched GO terms were used to construct gene-interaction and gene co-expression networks [21,26] (Figure **3**)  Additional file 3: Spreadsheet S1The detailed gene-gene relationships in the gene-interaction network  Click here for file
Genes (141): ACER2, ACTN2, ADORA2A, ADORA2B, ADRA1A, AFDN, AGTR1, AREG, ARG1, ARRB1, AVP, AVPR2, CALM2, CCL14, CCL18, CCL19, CCL21, CCL25, CCL3, CCL4, CCL5, CD28, CD4, CD80, CHRM1, CHRM3, CNGA3, CNGB1, CNTN2, COL1A1, COL6A3, CSF2RB, CTNNA3, CX3CL1, CXCL1, CXCL12, CXCL14, CXCL6, CXCL9, CYSLTR2, EDNRA, EGF, EGFR, ETS1, F2R, FGF1, FGF18, FGF5, FGF8, FGF9, FGFR3, FLT1, FZD4, GAB2, GLI2, GNA12, GNA14, GNAO1, GNB3, GNG10, GNG2, GNG4, GNG8, GRIN2A, GRIN2B, GRM1, GZMA, HLA-DOB, HLA-DPA1, HLA-DPB1, HLA-DQB1, HLA-DRA, HLA-DRB1, HLA-DRB3, HRH2, HTR2A, HTR2B, IGF1, IL5RA, IRS1, ITGA1, ITGA2B, ITGA7, ITGB1, ITGB3, ITGB7, JAM2, JAM3, KIT, L1CAM, LAMA4, MAP2K2, MDM2, MTOR, NCAM1, NCAM2, NECTIN2, NECTIN4, NGF, NOS3, NRAS, NRXN1, NRXN3, NTRK2, NTRK3, NTSR1, OSM, PARVG, PDGFA, PIK3CD, PIK3CG, PLCB1, PPBP, PTAFR, PTGER1, PTGFR, RET, RPS6KA6, SELP, SELPLG, SEMA3C, SOCS1, SPHK2, SSR1, SSR2, SSX2IP, SYK, TBXA2R, TCF7, THBS1, THBS3, TLN1, TPM3, TRHR, VCAM1, VCL, VEGFC, WAS, WNT10B, WNT3, ZAP70

Column: 1755-8794-7-42-S3.xls-gene-interaction_network-Unnamed_2
Genes (81): ACTN2, AFDN, ARG1, ARHGEF12, AVPR2, CACNA1C, CALM2, CAV1, CCR4, CCR6, CCR9, CD28, CD4, CD44, CD80, CLCA2, CNGB1, CSF2RB, EGFR, F2R, FGFR3, FLT1, FOSL1, FZD4, GAB2, GNA12, GNA14, GNAO1, GNAS, GUCA1B, HLA-DOB, HLA-DPA1, HLA-DPB1, HLA-DQB1, HLA-DRA, HLA-DRB1, HLA-DRB3, IL10RB, IL5RA, IL6ST, IL7R, IRS1, ITGA1, ITGA2B, ITGA7, ITGB1, ITGB3, ITGB7, JAM2, JAM3, KIT, L1CAM, MTOR, NCAM1, NCAM2, NECTIN2, NECTIN4, NLGN3, NOS3, NRAS, NRP1, NTRK2, PIK3CD, PIK3CG, PLCB1, PPARD, RET, RPS6KA6, SDC3, SEC61B, SELE, SELP, SELPLG, SHC1, SPHK2, SSX2IP, TLN1, VCL, VEGFC, WNT10B, WNT3

Column: 1755-8794-7-42-S3.xls-gene-interaction_network-Gene_Degree
Genes (162): ACER2, ACTN2, ADORA2A, ADORA2B, ADRA1A, AFDN, AGTR1, AREG, ARG1, ARHGEF12, ARRB1, AVP, AVPR2, CACNA1C, CALM2, CAV1, CCL14, CCL18, CCL19, CCL21, CCL25, CCL3, CCL4, CCL5, CCR4, CCR6, CCR9, CD28, CD4, CD44, CD80, CHRM1, CHRM3, CLCA2, CNGA3, CNGB1, CNTN2, COL1A1, COL6A3, CSF2RB, CTNNA3, CX3CL1, CXCL1, CXCL12, CXCL14, CXCL6, CXCL9, CYSLTR2, EDNRA, EGF, EGFR, ETS1, F2R, FGF1, FGF18, FGF5, FGF8, FGF9, FGFR3, FLT1, FOSL1, FZD4, GAB2, GLI2, GNA12, GNA14, GNAO1, GNAS, GNB3, GNG10, GNG2, GNG4, GNG8, GRIN2A, GRIN2B, GRM1, GUCA1B, GZMA, HLA-DOB, HLA-DPA1, HLA-DPB1, HLA-DQB1, HLA-DRA, HLA-DRB1, HLA-DRB3, HRH2, HTR2A, HTR2B, IGF1, IL10RB, IL5RA, IL6ST, IL7R, IRS1, ITGA1, ITGA2B, ITGA7, ITGB1, ITGB3, ITGB7, JAM2, JAM3, KIT, L1CAM, LAMA4, MAP2K2, MDM2, MTOR, NCAM1, NCAM2, NECTIN2, NECTIN4, NGF, NLGN3, NOS3, NRAS, NRP1, NRXN1, NRXN3, NTRK2, NTRK3, NTSR1, OSM, PARVG, PDGFA, PIK3CD, PIK3CG, PLCB1, PPARD, PPBP, PTAFR, PTGER1, PTGFR, RET, RPS6KA6, SDC3, SEC61B, SELE, SELP, SELPLG, SEMA3C, SHC1, SOCS1, SPHK2, SSR1, SSR2, SSX2IP, SYK, TBXA2R, TCF7, THBS1, THBS3, TLN1, TPM3, TRHR, VCAM1, VCL, VEGFC, WAS, WNT10B, WNT3, ZAP70
